Paper: PMC11471849
Gene lists read by software from the paper's tables and supplementary files (Rummagene). Names were converted to human gene symbols, whatever the organism studied; row order is not kept.

Column: 41598_2024_Article_75743.nxml-Table_5-DG_unit
Genes (6): BAG6, C6orf47, CLIC1, GPANK1, MSH5, PRB3
